Source: Rummagene, which extracts columns of genes from supplementary tables. Genes are given as human symbols even where the study used another organism, and not in the table's order.

Genes (34): ABCA12, ABCB1, ADGRL2, ADGRV1, AIFM3, ARRDC4, CDH2, CDYL2, CRB1, DLEC1, DNAH5, ERC2, GALNT13, GINS4, GMPR, IFI16, LRCH2, LRRC66, MTUS1, PCDHB9, PLXDC2, POU5F1B, PTPRK, QPCT, RHCE, SCN4B, SLC9B1, SLIT2, SLITRK5, SYBU, TAS2R5, TMEM266, TRPS1, ZFHX4
Column: TCA-13-2142-s010.xlsx-Table_S2-Unnamed_1
Caption: average of 9 956 750 aligned reads (range 5 942 630–15 876 755; Table **S1**)  Table S1. RNA sequence metrics. Table S2. RNA sequence data of resistant and sensitive parental cell lines. Table S3. Fusion genes of resistant and sensitive parental cell lines  Click here for additional data file

Genes (53): ABCG2, ACVR1C, AMY2B, ANKRD1, ANKRD24, CA2, CACNA1E, CALCRL, CLDN1, CLEC11A, CREB5, CSMD3, CYP4F11, DRAXIN, EGR2, EPB41L4A, ERC2, F5, FAS, FAXDC2, FBN2, FST, GASK1B, GBP3, GEM, GRIK2, GRIP1, IGFN1, INAVA, KALRN, LAMA2, LPA, LRRC66, MAMSTR, MAPK10, MDGA2, NR4A2, NR4A3, NRP2, PCDH9, PXDNL, RAB39B, RTN1, SEMA3C, SEMA6A, SERPINI1, SPP1, STRA6, SYBU, TMEM132B, TTN, ZNF717, ZNF860
Column: TCA-13-2142-s010.xlsx-Table_S2-Unnamed_11

Genes (18): ACTB, AFF1, ARID5B, BRD4, CELF1, ENO1, GATAD2B, HERC1, HSP90AB1, JAM3, MEST, NFIB, PLA2G4A, RPS15A, RPS6KB1, TNPO2, ZCCHC17, ZNF300
Column: TCA-13-2142-s010.xlsx-Table_S3-Unnamed_1

Genes (18): ACTA1, CIAO2A, CPA5, DCAF10, EDARADD, HMCN1, HMGA2, KIRREL3, MTCH2, NFIX, NUTM1, POTEI, PTPN13, RAB13, SPATA17, TMEM26, VMP1, ZDHHC21
Column: TCA-13-2142-s010.xlsx-Table_S3-Unnamed_3

Paper: PMC9346178
